Paper: PMC6064662
Gene lists read by software from the paper's tables and supplementary files (Rummagene). Names were converted to human gene symbols, whatever the organism studied; row order is not kept.

Column: v1.xml-Table_6-Allomap_Genes
Genes (9): DCAF12, FLT3, IL1R2, ITGA4, ITGAM, PDCD1, PF4, RHOU, SEMA7A
